Paper: PMC9237211
Gene lists read by software from the paper's tables and supplementary files (Rummagene). Names were converted to human gene symbols, whatever the organism studied; row order is not kept.

Column: fphar-13-911760.nxml--Gene_symbol
Caption: (Figure 4C). CDC25B and DUSP1 were the two most likely candidates of juglone targets (**Table 2**)  Juglone targets from SwissTargetPredictionIDO1CDC25BDUSP1EP300MAP2K1MAOBERN1MAOABACE1PTPN22PTPRCPIM1GSR
Genes (13): BACE1, CDC25B, DUSP1, EP300, ERN1, GSR, IDO1, MAOA, MAOB, MAP2K1, PIM1, PTPN22, PTPRC
